Paper: PMC8233758
Gene lists read by software from the paper's tables and supplementary files (Rummagene). Names were converted to human gene symbols, whatever the organism studied; row order is not kept.

Column: ijms-22-06508.nxml--Subtype_of_NS; ijms-22-06508.nxml--Mutated_Gene
Caption: that are mutated in NS, it is classified into 12 subtypes. As seen from **Table 2**  Genetic heterogeneity in Noonan syndrome with the name of the mutated gene in each subtype. The table is compiled using data from OMIM- Online Mendelian Inheritance in Man®-https://www.omim.org/ (Online Mendelian Inheritance in Man, OMIM®. McKusick-Nathans Institute of Genetic Medicine, Johns Hopkins University (Baltimore, MD), World Wide Web URL: https://omim.org/) (accessed on 30 May 2021)PTPN11LZTR1KRASSOS1RAF1NRASBRAFRIT1SOS2MRASRRAS2MAPK1
Genes (12): BRAF, KRAS, LZTR1, MAPK1, MRAS, NRAS, PTPN11, RAF1, RIT1, RRAS2, SOS1, SOS2
